Paper: PMC8553612
Source: Rummagene, which extracts columns of genes from supplementary tables. Genes are given as human symbols even where the study used another organism, and not in the table's order.

Column: 41436_2021_1265_MOESM3_ESM.xlsx-SupTable2_Assay_Thresholds-GENE
Caption: in silico tools widely used in clinical practice and/or available from amalgamation sites [20, 2**1**]  Supplementary tables
Genes (5): BRCA2, TP53, BRCA1, PTEN, MSH2

Column: 41436_2021_1265_MOESM3_ESM.xlsx-SupTable4_Assay_ClinVar-BRCA1
Caption: in silico tools widely used in clinical practice and/or available from amalgamation sites [20, 2**1**]  Supplementary tables
Genes (5): MSH2, BRCA2, BCR, PTEN, TP53
